Paper: PMC6944040
Source: Rummagene, which extracts columns of genes from supplementary tables. Genes are given as human symbols even where the study used another organism, and not in the table's order.

Column: medscimonit-25-9949.nxml--Gene
Caption: genes ranked degree scores ≥9, which were considered to be critical in this network (**Table 4**)  Top 6 genes with the degree ≥8 in the protein-protein interaction (PPI) networkRHOF5BEST1HIST1H2BLPDE6GPOLR2F
Genes (6): RHO PDE6G BEST1 H2BC13 F5 POLR2F
